Gene lists read by software from the paper's tables and supplementary files (Rummagene). Names were converted to human gene symbols, whatever the organism studied; row order is not kept.

Genes (1026): A1BG, A1CF, A2M, AADAC, AASS, ABAT, ABCA1, ABCA6, ABCB4, ABCC2, ABHD14A-ACY1, ABLIM3, ACAA2, ACAD11, ACADM, ACADSB, ACADVL, ACAT1, ACP5, ACSL1, ACSL5, ACSM2A, ACSM5, ACTB, ACTG1, ACTN4, ACTR2, ACTR3, ADAMTS4, ADAR, ADD3, ADGRA3, ADGRF5, ADGRG1, ADGRL4, ADH1A, ADH1B, ADH4, ADH6, ADI1, ADM, AFM, AGT, AGXT, AHNAK, AHSG, AIG1, AKAP12, AKAP13, AKNA, AKR1C1, AKR1C2, AKR1C4, AKR1D1, AKR7A3, ALAS1, ALB, ALDH1A1, ALDH1L1, ALDH2, ALDH4A1, ALDH6A1, ALDH7A1, ALDH8A1, ALDOA, ALDOB, ALOX5AP, AMBP, ANG, ANGPTL3, ANKRD12, ANKRD44, ANXA11, ANXA2, ANXA4, ANXA5, AOX1, APCS, APOA1, APOA2, APOA5, APOB, APOBEC3C, APOC1, APOC3, APOC4, APOE, APOF, APOH, APOL1, APOLD1, APOM, APP, AQP1, AQP9, AR, ARF6, ARG1, ARHGDIB, ARHGEF10L, ARHGEF26, ARHGEF3, ARL4C, ARL6IP5, ARPC1B, ARPC2, ASGR1, ASGR2, ASL, ASS1, ATF5, ATM, ATP1A1, ATP1B3, ATP2B4, ATRX, AZGP1, B2M, BAAT, BAZ2A, BCHE, BCL11B, BCL2, BCO2, BDH1, BHMT, BHMT2, BIRC3, BNIP3, BNIP3L, BTF3, BTG1, BTN3A1, BTNL9, C11orf96, C1QA, C1QB, C1R, C1RL, C1S, C2, C3, C4BPA, C4BPB, C5, C6, C7, C8A, C8B, C8G, C9, CALD1, CALM1, CAP1, CAPNS1, CAPZA1, CAPZA2, CAPZB, CAT, CAV1, CAVIN1, CAVIN2, CBLB, CBR1, CCL21, CCL4, CCL4L2, CCL5, CCN2, CCND3, CCNI, CCNL1, CD2, CD24, CD247, CD36, CD3D, CD3E, CD4, CD44, CD48, CD52, CD53, CD59, CD5L, CD63, CD69, CD7, CD8A, CD96, CDC37, CDC42, CDC42SE2, CDHR5, CDO1, CDV3, CEBPB, CEBPD, CELF2, CEMIP2, CES1, CES2, CFB, CFH, CFHR1, CFHR3, CFHR4, CFI, CFL1, CFLAR, CHCHD10, CHD3, CHDH, CHMP3, CHRD, CHST4, CLEC14A, CLEC1B, CLEC2B, CLEC2D, CLEC4G, CLEC4M, CLIC1, CLMN, CLU, CMBL, CMC1, CMIP, CNOT6L, CNTLN, COBLL1, COL18A1, COL4A1, COL4A2, CORO1A, COTL1, CP, CPB2, CPN2, CPS1, CRHBP, CRIM1, CRP, CRTAP, CRYL1, CST7, CTBP2, CTSB, CTSD, CTSL, CTSW, CXADR, CXCL1, CXCR4, CXCR6, CYB5A, CYP1A2, CYP27A1, CYP2A13, CYP2B6, CYP2C18, CYP2C19, CYP2C8, CYP2C9, CYP2D6, CYP2E1, CYP3A4, CYP3A43, CYP3A5, CYP4A11, CYP4F3, CYP8B1, CYTIP, DAB2, DAZAP2, DBI, DCPS, DCXR, DDX17, DDX5, DDX6, DHCR24, DHRS1, DHTKD1, DLC1, DNAJB1, DNASE1L3, DPYS, DST, DUSP2, DUSP5, DYNC1H1, ECH1, ECHDC2, ECHS1, EDNRB, EEF1A1, EEF1B2, EEF1D, EEF2, EFHD1, EFNB2, EGFL7, EGR1, EHHADH, EIF1, EIF3H, EIF4A2, EIF4B, EIF4G2, ELF1, ELL2, EMB, EMP1, ENG, ENO1, ENPP1, EOMES, EPAS1, EPHX1, EPHX2, ERAP2, ERRFI1, ETFB, ETNK2, ETS1, ETS2, EVI2A, EVL, F12, F2, F2R, F5, F7, F8, F9, FABP1, FAM107A, FAM20A, FAU, FBP1, FCMR, FCN2, FCN3, FGA, FGB, FGFR1, FGFR2, FGG, FGL1, FKBP1A, FLNA, FLT1, FLT4, FMO3, FMO5, FN1, FNBP1, FOSL2, FOXO1, FOXP1, FTCD, FTL, FUS, FXYD1, FXYD5, FYB1, FYB2, FYN, G0S2, G6PC1, GADD45A, GADD45B, GADD45G, GAMT, GAPDH, GATM, GBP4, GC, GCGR, GCKR, GHR, GIMAP1, GIMAP4, GIMAP7, GJB1, GLUD1, GLUL, GLYAT, GLYATL1, GLYCTK, GMFG, GNAI2, GNAS, GNB1, GNE, GNG11, GNLY, GOLGA4, GOT1, GPAM, GPR171, GPT2, GPX1, GRB14, GRHPR, GRN, GSTA1, GSTA2, GSTP1, GTF2I, GYPC, GZMA, GZMB, GZMK, H3-3A, H3-3B, H6PD, HAAO, HABP2, HAMP, HAO1, HAO2, HBA2, HBB, HCLS1, HCST, HDAC7, HEG1, HERC1, HES1, HGD, HGFAC, HIPK2, HLA-A, HLA-B, HLA-C, HLA-DPA1, HLA-DPB1, HLA-DQB1, HLA-DRA, HLA-DRB1, HLA-E, HLA-F, HLF, HMGB1, HMGCS2, HMGN1, HNRNPA0, HNRNPA1, HNRNPA1L2, HNRNPA2B1, HNRNPA3, HNRNPC, HNRNPD, HNRNPUL1, HP, HPD, HPN, HPR, HPX, HRG, HSD11B1, HSD17B13, HSD17B6, HSPA8, HSPD1, HYAL2, IDH1, IDO2, IFI16, IFI27, IFI44L, IFITM1, IFITM2, IGF2, IGFBP1, IGFBP2, IGFBP4, IGFBP7, IKZF1, IKZF3, IL1B, IL1RAP, IL1RN, IL2RB, IL2RG, IL33, IL6R, IL7R, INPP5D, INSIG1, IQGAP1, IRS2, ITGA5, ITGAL, ITGB1, ITGB2, ITIH1, ITIH2, ITIH3, ITM2B, ITPR2, ITPRIP, ITSN1, IVNS1ABP, JAK1, JCHAIN, JUNB, KAT6A, KDR, KIF5B, KLF13, KLF15, KLF2, KLF6, KLKB1, KLRB1, KLRD1, KLRF1, KLRK1, KMT2A, KMT2E, KNG1, KPNB1, KRT7, KRT8, LAPTM5, LARP1, LBH, LBP, LCK, LCP1, LCP2, LDB2, LDHB, LEAP2, LECT2, LEPR, LEPROTL1, LGALS9, LIFR, LIMCH1, LIPC, LITAF, LMAN1, LNPEP, LONP2, LPAR6, LRG1, LRP10, LSM14A, LTB, LY6E, LYVE1, MACF1, MAF, MAOB, MAPK1, MARCKS, MARCKSL1, MASP1, MASP2, MAT1A, MBNL1, MCAM, MFSD2A, MGP, MGST1, MLLT6, MLXIPL, MMRN2, MMUT, MOB1A, MPST, MRC1, MRO, MS4A6A, MSMO1, MSN, MST1, MT1A, MT1E, MT1F, MT1G, MT1M, MT1X, MT2A, MTARC2, MTHFD1, MTTP, MTUS1, MUC6, MXD4, MYADM, MYH9, MYL12A, MYL12B, MYL6, MYO10, MYO1B, NACA, NADK2, NAMPT, NAP1L1, NAV2, NCK2, NCKAP1L, NCOR2, NFATC2, NFIC, NID1, NIPSNAP1, NKG7, NNMT, NOP53, NOTCH4, NPM1, NR2F1, NR2F2, NR4A2, NRP1, NSUN6, OAZ1, ODF2L, OIT3, ORM1, ORM2, PABPC1, PABPC3, PAH, PALM2AKAP2, PARP8, PBLD, PCBD1, PCK1, PCK2, PDCD4, PDE2A, PDE7A, PDLIM1, PDLIM5, PEA15, PEBP1, PECAM1, PEMT, PFDN5, PFN1, PGLYRP2, PGRMC1, PHACTR2, PHLDA1, PHYH, PIK3IP1, PIP4K2A, PIPOX, PKM, PLA2G2A, PLAAT4, PLG, PLGLB1, PLIN2, PLIN5, PLPP3, PLTP, PMEPA1, PNPLA3, PON1, PON3, POR, PPARA, PPARGC1A, PPDPF, PPFIBP1, PPIA, PPP1R18, PPP1R1A, PPP2R5C, PRCP, PRDM1, PRDX6, PRF1, PRG4, PRKAR1A, PRKCB, PRKCH, PRKX, PROC, PROX1, PROZ, PRPF38B, PRRC2B, PRSS23, PSAT1, PSME1, PTBP1, PTGR1, PTMA, PTMS, PTP4A1, PTP4A2, PTPN12, PTPRB, PTPRC, PTPRCAP, PXDN, PXN, QPRT, RAB17, RAC1, RAC2, RACK1, RAP1A, RARRES2, RASA2, RASSF5, RBM25, RBM3, RBM39, RBM8A, RBMS1, RBMX, RBP4, RBPJ, RCL1, REEP6, RELN, RESF1, RETREG1, RGN, RGS1, RHOA, RHOB, RHOH, RIDA, RIPOR2, RNASE1, RND3, RNF128, RNF213, ROCK1, RPL10, RPL10A, RPL11, RPL12, RPL13, RPL13A, RPL14, RPL15, RPL17, RPL18, RPL18A, RPL19, RPL21, RPL22, RPL23, RPL23A, RPL24, RPL26, RPL27, RPL27A, RPL28, RPL29, RPL3, RPL30, RPL31, RPL32, RPL34, RPL35, RPL35A, RPL36, RPL36AL, RPL37, RPL37A, RPL38, RPL39, RPL4, RPL41, RPL5, RPL6, RPL7, RPL7A, RPL8, RPL9, RPLP0, RPLP1, RPLP2, RPS10, RPS11, RPS12, RPS13, RPS14, RPS15, RPS15A, RPS16, RPS17, RPS18, RPS19, RPS2, RPS20, RPS23, RPS24, RPS25, RPS26, RPS27, RPS27A, RPS28, RPS29, RPS3, RPS3A, RPS4X, RPS5, RPS6, RPS7, RPS8, RPS9, RPSA, RRBP1, RUNX3, S100A10, S100A11, S100A4, S100A6, SAA1, SAA2, SAA4, SAMHD1, SARAF, SASH1, SAT1, SATB1, SCARB1, SCD, SCP2, SDC1, SDC2, SDC4, SDCBP, SDHC, SDS, SEC14L1, SELENBP1, SEMA6A, SEPTIN6, SEPTIN7, SEPTIN9, SERF2, SERPINA1, SERPINA11, SERPINA3, SERPINA4, SERPINA6, SERPINC1, SERPIND1, SERPINE1, SERPINF1, SERPINF2, SERPING1, SET, SF3B1, SFRP5, SH3BGRL3, SH3KBP1, SH3PXD2A, SHANK3, SHMT1, SHROOM1, SLA, SLAMF6, SLC10A1, SLC12A2, SLC13A5, SLC17A9, SLC22A1, SLC22A7, SLC23A2, SLC25A18, SLC25A47, SLC27A2, SLC27A5, SLC2A2, SLC2A3, SLC38A1, SLC38A2, SLC38A3, SLC38A4, SLC39A14, SLC44A2, SLC7A2, SLCO1B1, SLCO1B3, SLFN5, SMAP2, SMCHD1, SMIM14, SMOC1, SNRPB, SNTB2, SOCS3, SOD1, SOD2, SON, SORD, SOX4, SP100, SPARC, SPARCL1, SPOCK2, SPP2, SPRY1, SPRY4, SRGN, SRSF11, SRSF2, SSR2, ST3GAL6, STAB1, STAB2, STC1, STK10, STK17A, STK17B, STK4, SUB1, SULT1A1, SULT2A1, SUMO2, SYNE2, SYTL3, TACC1, TACSTD2, TAGAP, TAGLN2, TAPBP, TAT, TCEA3, TCF4, TDO2, TENT5A, TERF2IP, TF, TFR2, TGFBR2, TGFBR3, THBS1, TIE1, TIMP1, TIMP2, TIMP3, TINAGL1, TJP2, TLCD4, TLN1, TM4SF1, TMA7, TMBIM6, TMEM176A, TMEM176B, TMSB10, TMSB4X, TMT1A, TNFAIP3, TNFRSF1B, TNFSF14, TNRC6A, TNRC6B, TOMM7, TOR1AIP2, TP53I11, TPM3, TPM4, TPT1, TRIB1, TRIM56, TSC22D3, TSHZ2, TSKU, TSPAN14, TST, TTR, TUBB, TXNIP, TYROBP, UBA52, UBALD2, UCP2, UGCG, UGDH, UGT2B10, UGT2B15, UGT2B4, UGT2B7, ULK1, UPB1, UQCRQ, UTRN, VCAN, VEGFA, VIM, VNN1, VPS13C, VTN, WAC, WASF2, WDR31, WIPF1, WSB1, WWTR1, YBX3, YWHAB, YWHAQ, YWHAZ, ZBTB38, ZBTB7A, ZC3H13, ZC3HAV1, ZFAND5, ZFP36, ZFP36L1, ZFP36L2, ZKSCAN1, ZNF207, ZNF292, ZNF331, ZNF90, ZNFX1
Column: EMS83302-supplement-Suppl_Data_Table_1.xls-Cluster_17-GeneSymbol
Caption: (MaVECs), hepatic stellate cells and myofibroblasts, Kupffer cells, and immune cells (Fig. 1b-d and **Supplementary Data Table 1**)

Genes (463): A1CF, ACAA2, ACER3, ACOT9, ACSM2A, ACTB, ADA2, ADAMTS4, ADGRE2, ADH1A, ADH1B, ADH4, ADI1, ADM, AGT, AGXT, AHSG, AIF1, AKAP12, AKR1C1, AKR1C2, ALB, ALDH1A1, ALDH6A1, ALDOB, ALOX5, AMBP, ANG, ANGPTL3, ANXA1, ANXA4, AOX1, APCS, APOA1, APOA2, APOB, APOBEC3A, APOC1, APOC3, APOE, APOH, APOLD1, APP, AQP1, AREG, ARG1, ARPC1B, ARPC2, ARRB2, ASGR1, ASGR2, ASS1, ATF5, ATP1B3, ATP2B1, ATP5PF, ATP6V1B2, AZGP1, BAAT, BAG3, BASP1, BCHE, BCL2A1, BHMT, BNIP3, C1R, C1S, C1orf162, C3, C3AR1, C4BPA, C5AR1, C5AR2, C6, C9, CALD1, CAT, CAVIN2, CCDC88A, CCL3L3, CCL5, CCN1, CCR1, CD163, CD180, CD2, CD24, CD300E, CD37, CD3E, CD52, CD55, CD59, CD69, CD79A, CD81, CD83, CEBPB, CES1, CFB, CFH, CFHR1, CFHR3, CFI, CLDN1, CLEC4E, CLEC4G, CLEC4M, CLEC7A, CLU, CMTM6, CNTRL, COTL1, CP, CPB2, CPS1, CPVL, CRHBP, CSF1R, CSGALNACT2, CST3, CST7, CTSB, CTSD, CTSL, CTSS, CXCL8, CYB561A3, CYB5A, CYBB, CYP2A13, CYP2B6, CYP2C8, CYP2C9, CYP2E1, CYP3A4, CYP3A5, CYP4F3, DCXR, DEFB1, DLC1, DNAJA1, DNAJA4, DNAJB1, DNASE1L3, DSE, DUSP6, ECHDC2, ECHS1, EFHD2, ENG, EPAS1, EPHX1, ERRFI1, ETS1, EVI2B, F2, FABP1, FAM107A, FCER1G, FCGR2A, FCGR3A, FCN1, FCN3, FGA, FGB, FGD4, FGG, FGL1, FGL2, FGR, FLT1, FMN1, FMO3, FN1, FOS, FOSB, FOXO1, FPR1, FTCD, FTH1, FTL, FYN, GADD45B, GATM, GBP2, GC, GLUL, GNAI2, GPR183, GPX1, GRHPR, GRN, GSTA1, GSTA2, GZMA, GZMK, H3-3A, HAMP, HAO2, HBB, HBEGF, HCK, HCLS1, HINT1, HK3, HLA-DMA, HLA-DMB, HLA-DPA1, HLA-DPB1, HLA-DQB1, HLA-DRA, HLA-DRB1, HMGCS2, HMOX1, HP, HPN, HPR, HPX, HRG, HSD17B6, HSP90AA1, HSP90AB1, HSPA1A, HSPA1B, HSPA6, HSPA8, HSPB1, HSPD1, HSPH1, IER3, IER5, IFI27, IFITM1, IGF2, IGFBP1, IGFBP4, IGFBP7, IGSF6, IKZF3, IL1B, IL32, IL6ST, IL7R, IRAK3, ITGAX, ITGB2, ITIH2, ITIH3, JARID2, JUN, KCTD12, KLF2, KLF4, KLF6, KLRB1, KLRD1, KLRK1, KNG1, KRT18, KRT7, KRT8, LAPTM5, LCP1, LGALS9, LIFR, LILRA2, LILRB1, LILRB2, LILRB3, LIMS1, LIPA, LRRFIP1, LST1, LYN, LYRM7, LYZ, MACROH2A1, MAFB, MAP3K8, MARCHF1, MARCKS, MAT1A, MCAM, MFSD1, MGST1, MIS18BP1, MLXIPL, MNDA, MPEG1, MS4A6A, MS4A7, MT1E, MT1G, MT2A, MUC6, MYL12B, NAIP, NAMPT, NAP1L1, NCF1, NCF2, NCOR2, NFIB, NFIC, NFKBIA, NFKBIZ, NKG7, NNMT, NPC2, NR2F2, NR4A2, NUDT16, OGFRL1, OIT3, ORAI2, ORM1, ORM2, P2RX7, P2RY13, PABPC1, PABPC4, PAG1, PAH, PARP14, PCK1, PDLIM1, PEBP1, PGRMC1, PHACTR1, PIK3R1, PILRA, PKM, PLAUR, PLEK, PLEKHB2, PLG, PLPP3, PMAIP1, POU2F2, PPIF, PPP1R15A, PPT1, PRDM1, PRDX6, PRKCD, PSAP, PTAFR, PTEN, PTK2B, PTMA, PTP4A1, PTPN6, PTPRB, PTPRE, RAB31, RAC1, RBP4, REL, RGS1, RGS2, RIDA, RILPL2, RNASE1, RNASE6, RNASET2, RNF144B, RNF41, ROCK1, RORA, RPL3, RPL36A, RPS11, RPS24, RUNX3, S100A11, S100A4, S100A6, S100A8, S100A9, SAA1, SAA2, SAMHD1, SAMSN1, SAT1, SCIMP, SCP2, SDCBP, SDS, SERPINA1, SERPINA3, SERPINA5, SERPINC1, SERPIND1, SERPINF2, SERPING1, SGK1, SH3BGRL3, SH3BP2, SLA, SLC11A1, SLC22A1, SLC25A37, SLC2A2, SLC38A2, SLC43A2, SLC7A7, SLC8A1, SMAP2, SOD1, SOD2, SORD, SPARC, SPOCK2, SPTBN1, SREK1, SRGN, STAT6, STOM, SULT2A1, SYK, SYNE2, TAT, TCIM, TDO2, TET2, TF, TFPI, TGFBI, THBD, TIMP3, TLR2, TM4SF1, TM4SF4, TMBIM6, TMEM176A, TMEM176B, TMSB10, TNFAIP2, TNFRSF1B, TPP1, TRA2B, TTR, TYMP, TYROBP, UBC, UCP2, UGT2B10, UGT2B15, UGT2B7, UQCRQ, UTRN, VCAN, VIM, VMP1, VTN, WAS, WSB1, YBX1, YWHAB, ZC3H13, ZEB2, ZFAND5
Column: EMS83302-supplement-Suppl_Data_Table_1.xls-Cluster_18-GeneSymbol
Caption: (MaVECs), hepatic stellate cells and myofibroblasts, Kupffer cells, and immune cells (Fig. 1b-d and **Supplementary Data Table 1**)

Genes (257): ACTB, ACTG1, ADH1A, ADH1B, ADH4, ADM, AGT, AHSG, AKAP12, ALB, ALDOB, AMBP, ANGPTL3, ANP32B, ANP32E, ANXA6, APOA1, APOA2, APOB, APOBEC3C, APOC1, APOC3, APOE, APOH, ARHGDIB, ARPC1B, ARPC2, ASF1B, ASPM, ATAD2, ATAD5, AURKB, AZGP1, BAAT, BRCA1, BUB3, C1R, C1S, C3, C9, CALM3, CAVIN2, CBX5, CCL4, CCL5, CCNA2, CDK1, CENPE, CENPF, CENPM, CES1, CFHR1, CFL1, CKS1B, CLSPN, CLU, CNTRL, CORO1A, COX8A, CPS1, CST3, CTSB, CTSL, CTSW, CXCL1, CYB5A, CYP2B6, CYP2C8, CYP2E1, CYP3A4, DEK, DHFR, DNASE1L3, DNMT1, DUT, EGR1, ENO1, EZH2, FABP1, FAM111A, FAM111B, FANCI, FCN3, FEN1, FGA, FGB, FGG, FGL1, FLT1, FN1, FTL, FYB1, GAPDH, GATM, GC, GNAS, GSTA2, GTSE1, GZMA, H1-3, H2AX, H2AZ1, H2AZ2, H3-3A, H4C3, HAMP, HBB, HES1, HLA-A, HLA-C, HLA-DRA, HMGB1, HMGB2, HMGCS2, HMGN1, HMGN2, HNRNPA2B1, HNRNPA3, HNRNPAB, HNRNPD, HNRNPF, HNRNPR, HP, HPX, HRG, HSPA1A, HSPA8, IDH2, IFI16, IFITM1, IFITM3, IGF2, IGFBP1, IGFBP7, IKZF3, IL2RG, IL32, ITIH2, JUNB, JUND, KIF11, KIF20B, KIF22, KLRD1, KLRK1, KNG1, KPNB1, LCP1, LMNB1, MACROH2A1, MCM3, MCM4, MCM7, MGST1, MICB, MKI67, MT1E, MT1G, MT2A, NCAPD2, NCAPG2, NDC80, NKG7, NSD2, NUCB2, NUCKS1, NUSAP1, ORM1, PA2G4, PAH, PCK1, PCLAF, PCNA, PDK4, PEBP1, PFN1, PGAM1, PHF19, PKM, PLG, PLPP3, PPDPF, PPIA, PRC1, PSAP, PSIP1, PSMB9, PSME2, PTMA, PTPRCAP, RAC2, RAD21, RAN, RBP4, RFWD3, RHOB, RIDA, RPLP0, RPLP1, RPS2, RPSA, RRM1, RRM2, RUNX3, SAA1, SAE1, SAT1, SDS, SEPTIN6, SERPINA1, SERPINA3, SERPINC1, SERPING1, SH3BGRL3, SLC25A5, SMC1A, SMC2, SMC4, SNRPB, SOD2, SP100, SRSF2, STMN1, SULT2A1, SUZ12, TACC3, TAT, TCF19, TF, TIMP1, TIMP3, TK1, TM4SF4, TMA7, TMEM176B, TMPO, TMSB10, TMSB4X, TMT1A, TOP2A, TPI1, TPM3, TPX2, TTR, TUBA4A, TUBB, TUBB4B, TYMS, UBE2S, UGT2B7, USP1, VIM, VTN, XRCC5, YBX1, YWHAQ, ZFAND5
Column: EMS83302-supplement-Suppl_Data_Table_1.xls-Cluster_19-GeneSymbol
Caption: (MaVECs), hepatic stellate cells and myofibroblasts, Kupffer cells, and immune cells (Fig. 1b-d and **Supplementary Data Table 1**)

Genes (1285): A1BG, A1CF, AADAC, ABAT, ABCC3, ABCE1, ABCF1, ABCG1, ABHD2, ABLIM3, ACAA2, ACADSB, ACER3, ACKR3, ACP5, ACSL1, ACSM2A, ACSM3, ACSM5, ACTN1, ADAM9, ADAMTS1, ADAMTS4, ADAMTS5, ADAMTS9, ADD3, ADGRE5, ADGRF5, ADGRL2, ADGRL4, ADH1A, ADH1B, ADH4, ADI1, ADM, AFAP1L1, AFDN, AFF1, AFF4, AFM, AGO3, AGPAT4, AGT, AGXT, AHCTF1, AHI1, AHSG, AKAP12, AKAP13, AKNA, AKR1C1, AKR1C2, AKR1C4, AKR1D1, ALAS1, ALB, ALCAM, ALDH1A1, ALDH2, ALDH6A1, ALDOB, ALOX5AP, AMBP, ANAPC16, ANG, ANGPT2, ANGPTL3, ANGPTL4, ANKRD11, ANKRD12, ANKRD17, ANKRD26, ANKRD36C, ANKS1A, ANXA1, ANXA2, ANXA4, AOX1, APBB1IP, APCS, APMAP, APOA1, APOA2, APOA5, APOB, APOC1, APOC3, APOC4, APOE, APOH, APOL6, APOLD1, APP, AQP1, AQP9, AR, ARAP3, AREG, ARF1, ARG1, ARGLU1, ARHGAP21, ARHGAP23, ARHGAP26, ARHGAP29, ARHGAP30, ARHGAP31, ARHGDIB, ARHGEF7, ARID5A, ARID5B, ARL4C, ARL6IP5, ARPC3, ARRDC3, ARSG, ASAP1, ASGR1, ASGR2, ASH1L, ASS1, ATF5, ATF6, ATN1, ATP1B3, ATP2B4, ATP5F1A, ATP5F1E, ATP5MC2, ATP5MC3, ATP5MF, ATP5PF, ATRX, ATXN3, AZGP1, B2M, B4GALT1, B4GALT5, BAAT, BACE2, BACH1, BAG3, BAIAP2, BAZ1A, BAZ2B, BCAR1, BCHE, BCL11B, BCLAF1, BDP1, BHLHE40, BHMT, BHMT2, BKGD, BMP2, BMPR2, BNIP3, BNIP3L, BRD2, BSDC1, BST2, BTG1, BTG2, BTN3A1, BTNL9, C11orf96, C1QA, C1QB, C1QTNF1, C1R, C1S, C1orf162, C2, C2CD4B, C3, C4BPA, C4BPB, C5, C5AR2, C6, C7, C8A, C9, CALCRL, CALM2, CALU, CAMK2N1, CAMKK2, CAMSAP2, CAPZA2, CAT, CAVIN1, CAVIN2, CBR1, CCAR1, CCDC144A, CCDC50, CCL2, CCL3L3, CCL4, CCL4L2, CCL5, CCNI, CCNL1, CCNL2, CCT2, CD14, CD163, CD2, CD24, CD247, CD36, CD37, CD3D, CD3E, CD4, CD44, CD48, CD52, CD53, CD55, CD59, CD69, CD7, CD84, CD8A, CD9, CD93, CD96, CDC37, CDC42BPA, CDC42BPB, CDC42EP2, CDC42EP3, CDH13, CDH5, CDK11A, CDK17, CDKN1A, CDO1, CEBPZ, CELF2, CEMIP2, CEP170, CEP290, CEP350, CES1, CFB, CFH, CFHR1, CFHR3, CFLAR, CHCHD10, CHCHD2, CHD1, CHD4, CHD7, CHP1, CHSY1, CIRBP, CITED4, CLDN1, CLEC1B, CLEC2B, CLEC4G, CLEC4M, CLIC4, CLIP1, CLU, CMC1, CMIP, CNKSR3, CNN3, CNOT2, CNST, COL4A1, COL4A2, COL6A2, COPA, CORO1A, COTL1, COX4I1, COX7C, COXFA4, CP, CPB2, CPEB2, CPLANE1, CPM, CPN2, CPNE8, CPS1, CREB5, CRHBP, CRIM1, CRIP2, CRP, CRTAP, CSNK1A1, CSNK1D, CSNK1E, CSPP1, CSRNP1, CST3, CST7, CTBP2, CTSB, CTSL, CTSS, CTSW, CTTNBP2NL, CUL4B, CXCL16, CXCL8, CXCR4, CXCR6, CYB5A, CYFIP2, CYP1A2, CYP2A13, CYP2B6, CYP2C8, CYP2C9, CYP2E1, CYP3A4, CYP3A5, CYP4A11, CYP4F3, CYP8B1, CYRIB, CYTIP, DAAM1, DAB2, DBI, DCUN1D3, DCXR, DDX21, DDX3Y, DDX5, DECR1, DEFB1, DENND4A, DENND4C, DGKE, DHTKD1, DHX15, DHX33, DHX36, DKC1, DLC1, DLL1, DNAJB1, DNAJC2, DNASE1L3, DNMBP, DNTTIP2, DOCK9, DPYS, DPYSL2, DSP, DUSP14, DUSP2, DUSP5, DUSP6, DYNC1H1, DYNC1I2, DYNC2I1, ECE1, ECH1, ECHDC2, ECHS1, ECPAS, EDN1, EDNRB, EEA1, EEF1A1, EEF1B2, EFNB2, EGFL7, EHD3, EHD4, EHHADH, EIF2S2, EIF3A, EIF3H, EIF3I, EIF3J, EIF4B, EIF4E, EIF4G3, EIF5B, ELL2, EMB, EMC10, EMP1, ENG, ENO1, EOMES, EPAS1, EPB41L2, EPHX1, ERG, ERN1, ERP29, ESAM, ESF1, ESM1, ETS2, EVA1C, EVI2B, EVI5, EVL, F12, F2, F2R, F2RL3, F5, F8, F9, FABP1, FAM107A, FAM133B, FAM43A, FAU, FBP1, FCER1G, FCGR2B, FCGR3A, FCGRT, FCHSD2, FCMR, FCN2, FCN3, FGA, FGB, FGF23, FGFR1, FGFR2, FGG, FGL1, FHL1, FILIP1, FJX1, FKBP1A, FKBP5, FLNB, FLT1, FLT4, FMNL2, FMO3, FMO5, FN1, FNBP4, FNDC3B, FOS, FOSL1, FOSL2, FOXC1, FOXO3, FRMD4B, FRMD8, FSCN1, FTCD, FTH1, FTL, FUS, FXYD6, FYB1, FZD4, G6PC1, GABRE, GADD45B, GADD45G, GALNT1, GALNT15, GARRE1, GATA4, GATM, GBP4, GC, GJA4, GLUL, GNA11, GNAI2, GNAI3, GNB4, GNG11, GNG12, GNL2, GNL3, GNLY, GOLGA4, GOLGB1, GPAT4, GPR171, GPR183, GPRC5A, GPT2, GRB10, GRHPR, GSPT1, GSTA1, GSTA2, GTPBP4, GZMA, GZMK, H3-3A, H4C3, HAAO, HAMP, HAO1, HAO2, HBA2, HBB, HBEGF, HCLS1, HCST, HECTD1, HECW2, HEG1, HERC1, HERPUD1, HES1, HGD, HIC1, HIF1A, HINT1, HIPK2, HIPK3, HIVEP2, HK2, HLA-A, HLA-B, HLA-C, HLA-DPA1, HLA-DPB1, HLA-DQA1, HLA-DQB1, HLA-DRA, HLA-DRB1, HLA-DRB5, HLA-E, HMBOX1, HMGCS2, HMGN2, HNMT, HNRNPAB, HNRNPU, HOOK3, HP, HPCAL1, HPD, HPN, HPR, HPX, HRG, HSD11B1, HSD17B11, HSD17B13, HSD17B6, HSP90AB1, HSP90B1, HSPA1A, HSPA8, HSPH1, HYAL2, ICAM1, ID1, ID2, IDH1, IER3, IFI16, IFI27, IFI44L, IFITM1, IFITM10, IFITM3, IGF2, IGF2BP2, IGFBP1, IGFBP4, IGFBP7, IKZF1, IKZF3, IL1R1, IL2RB, IL2RG, IL32, IL33, IL33R, IL4R, IL6ST, IL7R, ILF3, INPP1, INSR, IPO7, IQGAP2, IRAK3, IRS2, ITGA5, ITGA9, ITGAL, ITGAV, ITGB1, ITGB2, ITGB3, ITIH1, ITIH2, ITIH3, ITPKB, ITPKC, ITPRIP, IVNS1ABP, JAK1, JAM3, JCHAIN, JDP2, JMJD1C, JUN, JUND, KALRN, KCTD20, KDM6B, KDR, KLF13, KLF2, KLF4, KLF6, KLF7, KLRB1, KLRD1, KLRK1, KMT2C, KMT2E, KNG1, KPNB1, KRAS, KRT18, KRT7, KRT8, KTN1, LAMA4, LAMB2, LAPTM5, LARS1, LATS2, LCP1, LDB2, LEAP2, LECT2, LEPROT, LGMN, LHFPL2, LIFR, LIMA1, LIMCH1, LIMK2, LITAF, LMNA, LONP2, LONRF3, LPIN2, LRRC32, LRRC8A, LRRC8B, LRRFIP1, LRRFIP2, LTB, LUC7L, LUC7L3, LUZP1, LYVE1, MACF1, MAFB, MAFF, MAFG, MAOB, MAP1B, MAP3K3, MAP3K6, MAP4, MAP4K4, MAP4K5, MAP7D3, MARCHF3, MARCKS, MARCKSL1, MAST4, MAT1A, MBNL3, MCAM, MCF2L, MCL1, ME2, MEF2C, METRNL, MGST1, MID1, MIDN, MLXIP, MLXIPL, MMRN1, MMRN2, MORF4L2, MPC1, MPC2, MPDZ, MRC1, MRO, MS4A6A, MS4A7, MSMO1, MSN, MST1, MT1E, MT1F, MT1G, MT1X, MT2A, MTCL2, MTHFS, MTSS1, MUC6, MYADM, MYC, MYCT1, MYH10, MYO10, MYO1B, MYO1C, MYO6, MYRIP, NAA15, NACA, NADK2, NAMPT, NASP, NAV1, NCKAP1L, NCOA7, NCOR2, NDRG1, NEDD9, NEMF, NES, NFAT5, NFATC2, NFE2L2, NFIB, NFKB1, NFKBIA, NIBAN2, NID1, NKG7, NKTR, NKX3-1, NNMT, NOLC1, NOP53, NOP56, NOP58, NOS3, NOSTRIN, NOTCH4, NOVA2, NPDC1, NPR1, NR2F1, NR2F2, NR4A2, NR5A2, NRIP1, NRP1, NRP2, NTN4, NUCKS1, NUCLEOLIN, NXPE3, OAZ1, ODF2L, OIT3, ORM1, ORM2, ORMDL3, OSMR, OTUD4, PABPC3, PAH, PALM, PALM2AKAP2, PAM, PAPSS2, PARP14, PARP8, PBLD, PCBD1, PCDH17, PCGF2, PCK1, PDE2A, PDE7A, PDGFB, PDIA3, PDK4, PDLIM1, PDLIM3, PDLIM5, PEA15, PEAK1, PEAR1, PEBP1, PECAM1, PELI1, PFDN2, PFKFB3, PFN1, PGM2L1, PGRMC1, PHACTR2, PHC2, PHF10, PHF20, PHLDA1, PHYH, PICALM, PIEZO2, PIK3C2A, PIK3IP1, PIK3R1, PIK3R3, PIP4K2A, PIP5K1C, PITPNB, PKP4, PLA2G2A, PLAAT4, PLAUR, PLCB1, PLEK, PLEKHG1, PLG, PLK2, PLOD2, PLPP3, PLSCR1, PLTP, PLXNA2, PMEPA1, PMP22, PNISR, PNP, PNPLA8, PON1, PON3, PPFIA1, PPFIBP1, PPP1R15A, PPRC1, PRAG1, PRCP, PRDM1, PRDX6, PREX2, PRF1, PRG4, PRICKLE2, PRKAR1A, PRKCA, PRKCB, PRKD3, PROX1, PRPF40A, PRRC2C, PRSS23, PSMD12, PSME1, PTGER4, PTGR1, PTK2B, PTP4A1, PTPN1, PTPRB, PTPRC, PTPRCAP, PTPRE, PTPRG, PTTG1IP, PUM3, PVR, PXDN, PXN, RAB11A, RAB13, RAC1, RAC2, RACK1, RAI14, RALA, RALGAPA2, RALGDS, RAMP3, RAP1A, RAPGEF5, RARRES2, RASAL2, RASD1, RASIP1, RASSF2, RASSF5, RBBP6, RBM17, RBM25, RBM28, RBM3, RBM39, RBM5, RBMS1, RBMS3, RBP4, RCN1, RDX, REEP3, RELN, RERE, RESF1, RETREG1, RFX1, RGN, RGS1, RGS2, RHOB, RHOJ, RIDA, RIF1, RIPOR1, RLF, RNASE1, RNASET2, RNF125, RNF145, RNF217, ROBO4, ROCK2, RPGR, RPL10, RPL10A, RPL11, RPL12, RPL13, RPL13A, RPL14, RPL15, RPL17, RPL18, RPL18A, RPL19, RPL21, RPL23, RPL23A, RPL24, RPL26, RPL27, RPL27A, RPL28, RPL29, RPL3, RPL30, RPL31, RPL32, RPL34, RPL35, RPL35A, RPL36, RPL36AL, RPL37, RPL37A, RPL38, RPL39, RPL4, RPL41, RPL5, RPL6, RPL7, RPL7A, RPL8, RPL9, RPLP0, RPLP1, RPLP2, RPS10, RPS11, RPS12, RPS13, RPS14, RPS15, RPS15A, RPS16, RPS17, RPS18, RPS19, RPS2, RPS20, RPS23, RPS24, RPS25, RPS26, RPS27, RPS27A, RPS28, RPS29, RPS3, RPS3A, RPS4X, RPS5, RPS7, RPS9, RPSA, RRBP1, RRP12, RSRC2, RTN4, RUNX3, RYBP, S100A16, S100A4, S100A6, S1PR1, SAA1, SAA2, SARAF, SASH1, SAT1, SATB1, SBNO2, SCP2, SDC1, SDC2, SDC4, SDCBP, SDS, SEC14L1, SEC31A, SELE, SELENBP1, SEMA3F, SEMA4D, SEMA6A, SEMA6B, SEPTIN10, SEPTIN11, SEPTIN6, SEPTIN9, SERPINA1, SERPINA3, SERPINA5, SERPINA6, SERPINB6, SERPINB9, SERPINC1, SERPIND1, SERPINE1, SERPINF1, SERPINF2, SERPING1, SERPINH1, SERTAD1, SESN1, SFPQ, SFRP5, SFSWAP, SGK1, SHANK3, SHMT1, SHROOM4, SIN3B, SLA, SLAMF6, SLC10A1, SLC20A1, SLC22A1, SLC25A37, SLC25A5, SLC27A3, SLC2A2, SLC2A3, SLC38A1, SLC38A2, SLC38A4, SLC4A7, SLC7A1, SLC7A8, SLCO4A1, SLFN5, SLK, SMAD6, SMAP2, SMARCA4, SMC4, SMG1, SMIM14, SMURF2, SNAI1, SNRK, SNTB2, SNX9, SOCS2, SOCS3, SOD1, SOD2, SON, SORBS1, SORBS2, SORD, SORL1, SOX17, SOX4, SOX7, SPAG9, SPARC, SPEN, SPOCK2, SPRY1, SPRY4, SPTBN1, SPTLC2, SREK1, SRGAP1, SRGN, SRPX, SRRM1, SRSF11, SRSF4, SSH1, SSR4, ST3GAL1, ST6GALNAC3, STAB1, STAB2, STAT1, STAT3, STC1, STC2, STK17B, STK4, STOM, STX12, SULT2A1, SVIL, SWAP70, SYTL3, TACC1, TACSTD2, TAF1D, TAGAP, TAL1, TANC1, TAT, TBC1D15, TCERG1, TCF4, TCF7L1, TCF7L2, TCIM, TDO2, TEK, TENT5A, TF, TFPI, TFPI2, TGFBR3, TGM2, THBD, THOC2, THSD7A, TIE1, TIMP1, TIMP2, TIMP3, TINAGL1, TLCD4, TLN1, TLNRD1, TLR4, TM4SF1, TM4SF18, TM4SF4, TM7SF3, TMA7, TMBIM6, TMEM165, TMEM176A, TMEM176B, TMEM255B, TMEM44, TMEM51, TMEM59, TMOD3, TMSB4X, TMT1A, TNFAIP3, TNFRSF10B, TNFRSF10D, TNFRSF1A, TNFRSF1B, TNIP2, TNPO1, TNRC6B, TNS1, TNS2, TOB1, TOMM7, TOP1, TOX2, TP53I11, TPM4, TRIB1, TRIB2, TRIM22, TRIOBP, TRIP10, TSC22D3, TSPAN14, TSPAN18, TSPAN7, TSPYL2, TST, TTR, TUBA1C, TUBB6, TUG1, TXNIP, TYROBP, U2AF2, UACA, UBA52, UBB, UBC, UBR4, UBR5, UCP2, UGCG, UGP2, UGT2B10, UGT2B15, UGT2B4, UGT2B7, UPP1, UQCRB, UQCRQ, USP12, USP13, VAPA, VASH1, VCL, VEGFA, VIM, VPS13C, VPS37A, VTN, WARS1, WAS, WDR43, WIPF1, WSB1, WWTR1, YBX3, YES1, YWHAE, YWHAG, ZBTB7A, ZC3H13, ZEB1, ZEB2, ZFP36L1, ZFP36L2, ZFR, ZMIZ1, ZNF160, ZNF451, ZNF462, ZNF638, ZNF90, ZNFX1, ZSWIM6
Column: EMS83302-supplement-Suppl_Data_Table_1.xls-Cluster_20-GeneSymbol
Caption: (MaVECs), hepatic stellate cells and myofibroblasts, Kupffer cells, and immune cells (Fig. 1b-d and **Supplementary Data Table 1**)

Genes (260): ACTA2, ACTN1, ACTN4, ADAMTS1, ADAMTS2, ADAMTSL2, ADH1A, ADH4, AEBP1, AGT, AGTR1, AHSG, ALB, ALDH1A1, ALDOB, AMBP, ANK3, ANTXR1, APOA1, APOA2, APOB, APOC1, APOC3, APOE, APOH, ARID5B, ATN1, AZGP1, BAAT, BGN, BMP2, BTG1, BTG2, C11orf96, C1QTNF1, C1R, C1S, C7, CALD1, CAV1, CAVIN1, CAVIN3, CCBE1, CCDC3, CCDC80, CCL2, CCL4, CCL5, CCN1, CCN2, CCNI, CD63, CD69, CD81, CDC42EP3, CDKN1A, CEBPB, CEBPD, CFH, CFHR1, CH25H, CITED2, CLDN11, COL14A1, COL1A1, COL1A2, COL3A1, COL4A1, COL4A2, COL5A1, COL6A1, COL6A2, COL6A3, COLEC11, CPS1, CPXM2, CRISPLD2, CRYAB, CSRNP1, CSRP1, CTDSPL, CXCL12, CXCR4, CYB5A, CYBRD1, CYP2E1, CYP3A4, DCN, DDR2, DEPP1, DKK3, DPT, DPYSL2, DSTN, DUSP2, DYNLL1, EDNRB, EFEMP1, EGR1, EMP1, ENG, EPAS1, FABP1, FBLN1, FBLN2, FBLN5, FBN1, FCN3, FGA, FGB, FGG, FGL1, FHL1, FILIP1L, FOS, FOSB, FSTL1, GC, GEM, GGT5, GLUL, GPC6, GPX3, GSN, GSTA2, HBB, HGF, HLA-DRB1, HMGCS2, HP, HPX, HRG, HSPB1, IER3, IFITM2, IFITM3, IGFBP1, IGFBP3, IGFBP4, IGFBP5, IGFBP7, IL33R, IL7R, INMT, ITGA8, ITGA9, ITGB1, ITGB5, ITIH2, ITM2C, JUNB, KAZN, KLF4, KNG1, LAMB1, LAMC1, LAMC3, LCP1, LGALS1, LGALS3BP, LMNA, LRP1, LTBP4, LUM, MAFF, MAP1B, MARCKS, MASP1, MATN2, MFAP4, MGP, MGST1, MITF, MKNK2, MMP19, MMP2, MT1G, MT1M, MT2A, MXRA7, MYADM, MYC, MYH10, MYL9, MYLK, NEXN, NFIA, NFIX, NR2F1, NR2F2, OLFML3, ORM1, PALLD, PALM2AKAP2, PCDH9, PCK1, PCOLCE, PDGFRA, PEBP1, PHLDA1, PLCXD3, PLG, PRELP, PROS1, PRSS23, PTGDS, PTN, PTPRC, QSOX1, RBMS3, RBP1, RBP4, RBPMS, RGS1, RGS16, RGS2, RGS4, RIDA, RND3, RRAS, SDS, SERPINA1, SERPINA3, SERPINC1, SERPINE1, SERPINF1, SFRP1, SLC38A2, SLIT3, SOCS3, SOD3, SPARC, SRGN, SRPX, SSPN, SULT2A1, SYNPO2, TAT, TCEAL4, TCF4, TF, THBS1, THBS2, THY1, TIMP1, TIMP2, TIMP3, TIPARP, TM4SF4, TMEM204, TNS1, TPM4, TSC22D1, TSC22D2, TTR, VCL, VIM, VTN, ZFP36, ZFP36L1
Column: EMS83302-supplement-Suppl_Data_Table_1.xls-Cluster_21-GeneSymbol
Caption: (MaVECs), hepatic stellate cells and myofibroblasts, Kupffer cells, and immune cells (Fig. 1b-d and **Supplementary Data Table 1**)

Genes (538): A1BG, A1CF, A2M, AADAC, ACAA2, ACADSB, ACSL1, ACSM2A, ACTB, ACTG1, ACTN4, ACTR2, ADAMTS4, ADGRF5, ADH1A, ADH1B, ADH4, ADI1, ADM, AFM, AGO3, AGT, AGXT, AHSG, AKAP12, AKAP13, AKR1C1, AKR1C2, ALB, ALDH1A1, ALDH2, ALDH6A1, ALDOB, AMBP, AMPD1, ANG, ANGPTL3, ANKRD12, ANXA1, ANXA2, ANXA4, ANXA5, AOX1, APCS, APLP2, APMAP, APOA1, APOA2, APOB, APOC1, APOC3, APOE, APOH, APOLD1, APP, AQP1, ARG1, ARGLU1, ARHGDIB, ARL4C, ARL6IP1, ARL6IP5, ARPC2, ASGR1, ASGR2, ASS1, ATF4, ATF5, ATP1A1, ATP1B1, ATP5F1B, ATP5F1E, AZGP1, B2M, BAAT, BCHE, BHLHE40, BHMT, BKGD, BNIP3, BRI3, BTG1, BTG2, BTNL9, BZW1, C1QA, C1QB, C1R, C1S, C3, C4BPA, C5, C6, C8A, C9, CALD1, CALM1, CALM2, CAP1, CAPZB, CAT, CAVIN2, CCL4, CCL5, CCN1, CCNI, CD14, CD2, CD24, CD27, CD38, CD4, CD79A, CD81, CDC42, CEBPB, CEBPD, CELF2, CES1, CFB, CFH, CFHR1, CFHR3, CFI, CFL1, CLDN1, CLEC4G, CLEC4M, CLU, CNBP, COL4A2, COTL1, CP, CPB2, CPM, CPNE5, CPS1, CREB3L2, CRELD2, CRHBP, CST3, CST7, CTSB, CTSD, CTSL, CXCL1, CXCR6, CYB5A, CYP2A13, CYP2B6, CYP2C8, CYP2C9, CYP2E1, CYP3A4, CYP3A5, CYP4F3, DCXR, DEFB1, DEK, DERL3, DHTKD1, DNAJB9, DNAJC1, DNASE1L3, DUSP1, DUSP2, DUSP6, ECHDC2, ECHS1, EEF1A1, EHHADH, EIF4G2, ENG, ENO1, EPAS1, EPHX1, ERLEC1, ERRFI1, ETFB, ETS1, ETS2, F2, F2R, F5, F8, FABP1, FAM107A, FBP1, FCGRT, FCN2, FCN3, FCRL5, FGA, FGB, FGFR1, FGFR2, FGG, FGL1, FKBP11, FKBP1A, FKBP2, FKBP5, FLT1, FMO3, FMO5, FN1, FOSB, FTCD, FTH1, FTL, FYB1, FYN, GAPDH, GATM, GBP4, GC, GIMAP7, GLUD1, GLUL, GNAI2, GNAQ, GRHPR, GSTA1, GSTA2, GZMA, GZMK, H1-10, H3-3A, HADHB, HAMP, HAO1, HAO2, HBB, HERPUD1, HES1, HLA-A, HLA-DOB, HLA-DPA1, HLA-DPB1, HLA-DRA, HLA-DRB1, HLA-E, HMGB1, HMGCS2, HNRNPA1, HNRNPA2B1, HNRNPK, HNRNPU, HP, HPD, HPN, HPR, HPX, HRG, HSD17B13, HSD17B6, HSH2D, HSP90B1, HSPA5, HSPD1, HYAL2, ID1, ID2, IFI27, IFITM2, IFITM3, IGF2, IGFBP1, IGFBP4, IGFBP7, IKZF3, IL1RAP, IL2RB, IL32, IL6ST, IL7R, INSIG1, INSR, IQGAP2, IRF2BP2, IRS2, ITGB1, ITGB2, ITIH1, ITIH2, ITIH3, ITM2C, ITPRIP, JAK1, JMJD1C, JUN, KIF5B, KLF2, KLF9, KLRB1, KLRD1, KNG1, KRT18, KRT7, KRT8, LAX1, LCP1, LEAP2, LITAF, LONP2, LPP, LRG1, LRRFIP1, LY9, LYVE1, MACF1, MAF, MAFB, MAT1A, MBNL1, MCL1, MEI1, MGST1, MLXIPL, MRC1, MRFAP1, MS4A6A, MS4A7, MSMO1, MSN, MT1E, MT1G, MT1X, MT2A, MYH9, MYL12A, MYL12B, MYL6, MYO1B, MZB1, NACA, NAMPT, NCOR1, NEDD9, NFIA, NFIB, NFIC, NID1, NKG7, NNMT, NR2F2, NUCB2, NUCKS1, NUCLEOLIN, OIT3, ORM1, ORM2, PAH, PALM2AKAP2, PARP8, PCK1, PDE2A, PDK4, PDLIM1, PDLIM5, PEBP1, PECAM1, PFN1, PGRMC1, PIK3R1, PIM2, PIP4K2A, PLG, PLIN2, PLPP3, PLPP5, PNRC1, POLR2J3, POU2AF1, PPIA, PRDX4, PRDX6, PRF1, PRG4, PRKAR1A, PROX1, PRSS23, PSMA7, PTK2B, PTMS, PTP4A1, PTPN12, PTPRB, PTPRC, RAB30, RAC1, RACK1, RBMS1, RBP4, RDX, RHOA, RHOB, RIDA, RNASE1, RNF213, RORA, RPL22, RPL23, RPL26, RPL27, RPL30, RPL31, RPL34, RPL35A, RPL37, RPL39, RPL7, RPLP2, RPS14, RPS15A, RPS17, RPS24, RPS26, RPS27, RPS29, RPS3, RPS7, RTN4, RUNX3, S100A10, SAA1, SAA2, SCP2, SDC1, SDC4, SDCBP, SDF2L1, SDS, SEC11C, SEL1L3, SELENBP1, SELENOK, SERBP1, SERPINA1, SERPINA3, SERPINA5, SERPINC1, SERPIND1, SERPINE1, SERPINF1, SERPINF2, SERPING1, SET, SGK1, SLA, SLAMF7, SLC10A1, SLC22A1, SLC25A3, SLC2A2, SLC2A3, SLC38A2, SLC38A4, SLC40A1, SLFN5, SMAP2, SMIM14, SOD1, SOD2, SON, SORD, SPARC, SPCS2, SPCS3, SPTBN1, SRGN, SRP14, SRSF11, SSR3, SSR4, STAB1, STAB2, STOM, SULT2A1, SYNE1, SYNE2, TACC1, TAT, TCIM, TDO2, TENT5C, TF, TFPI, TGFBR2, TGFBR3, TGOLN2, THBS1, TIMP1, TIMP3, TLCD4, TM4SF1, TM4SF4, TMBIM6, TMEM123, TMEM176A, TMEM176B, TMEM258, TMEM59, TMSB10, TMSB4X, TMT1A, TOP1, TP53INP1, TPD52, TPM3, TPT1, TRIM56, TSC22D3, TSPAN14, TTR, TUBB, TXNDC15, TXNIP, TYROBP, UBB, UBE2J1, UGP2, UGT2B10, UGT2B15, UGT2B7, UQCRB, VTN, WIPF1, WSB1, WWTR1, XBP1, YBX1, YWHAB, ZBTB16, ZC3H13, ZFAND5, ZFP36L1, ZKSCAN1
Column: EMS83302-supplement-Suppl_Data_Table_1.xls-Cluster_22-GeneSymbol
Caption: (MaVECs), hepatic stellate cells and myofibroblasts, Kupffer cells, and immune cells (Fig. 1b-d and **Supplementary Data Table 1**)

Paper: PMC6687507 (part 8 of 10)
